Source: Rummagene, which extracts columns of genes from supplementary tables. Genes are given as human symbols even where the study used another organism, and not in the table's order.

Genes (12): DNMT1, MYH2, MYH4, MYH7, SLC23A1, SLC23A2, TET1, TET2, TET3, TFAM, TFB1M, TFB2M
Column: ADVS-12-2408912-s001.xlsx-Sheet1-Unnamed_4

Paper: PMC11967756
